Gene lists read by software from the paper's tables and supplementary files (Rummagene). Names were converted to human gene symbols, whatever the organism studied; row order is not kept.

Genes (63): ADAMDEC1, ADAMTSL4, ADIPOQ, ALDOB, APCS, APOA2, APOA4, APOB, APOD, BCHE, C3, C4BPA, C4BPB, C7, C8G, CACNA2D1, CDH13, CFB, CFH, CFI, CFP, CHL1, CNTN1, CPN1, CRP, ENG, F13A1, FAH, FBLN1, GC, GGH, GSN, HSPG2, IGF1, IGFBP2, IL1RAP, ITIH1, ITIH2, KIT, LRP1, LSAMP, MMP2, NCAM1, PON3, PRG2, PRG4, S100A8, S100A9, SAA1, SAA2, SAA4, SERPINA4, SERPINA6, SERPINC1, SHBG, SLC3A2, SPARCL1, SPP2, TGFBI, TIMP2, TKT, TTR, VCAM1
Column: 12916_2023_3198_MOESM3_ESM.xlsx-Table_S12-se_standard_error_proteins_having_raw_p-values_below_0_05_are_bolded_and_highlighted; 12916_2023_3198_MOESM3_ESM.xlsx-Table_S13-Unnamed_1; 12916_2023_3198_MOESM3_ESM.xlsx-Table_S23-Unnamed_0; 12916_2023_3198_MOESM3_ESM.xlsx-Table_S24-Unnamed_1
Caption: FinnTwin12 is a longitudinal cohort based on a population of Finnish twins born between 198**3**  Additional file 3: Table S1. Height and weight of FT12 participants across the four questionnaire waves. Table S2. Associations between metabolites and body mass index at blood sampling in NTR. Table S3. Estimates of hereditary and environmental components underlying abundance of proteins identified as associated with BMI at blood sampling in FinnTwin12 using univariate twin modeling. Table S4. Cross-twin cross-trait correlations in bivariate modeling between BMI and protein levels in monozygotic twins. Table S5. Cross-twin cross-trait correlations in bivariate modeling between BMI and protein levels in dizygotic twins. Table S6. Mixed model-derived estimates of proteins significantly associated with baseline body mass index (mean age: ~12 years old) in FinnTwin12 participants. Table S7. Mixed model-derived estimates of proteins significantly associated with baseline and changes in triponderal mass index in FinnTwin12 participants. Table S8. Estimates of hereditary and environmental components underlying abundance of proteins identified as associated with BMI changes in FinnTwin12 using univariate twin modeling. Table S9. Genetic and nonshared environmental correlations between proteins and BMI. Table S10. Genetic and nonshared environmental correlations between proteins and changes in BMI. Table S11. Addition of BMI at blood sampling as a covariate in the estimation of the genetic and nonshared environmental correlations between proteins and changes in BMI. Table S12. Associations between gene expression and BMI at blood sampling in NTR at the gene level. Table S13. Associations between gene expression and BMI at blood sampling in NTR at the probe level. Table S14. Associations between gene expression and changes in BMI in NTR at the gene level. Table S15. Associations between gene expression and changes in BMI in NTR at the probe level. Table S16. Associations between gene expression and changes in BMI from the sensitivity analysis, at gene level. Table S17. Associations between gene expression and changes in BMI from the sensitivity analysis, at probe level. Table S18. Associations between metabolites and body mass index at blood sampling in FinnTwin12. Table S19. Associations between metabolites and changes in body mass index in FinnTwin12. Table S20. Associations between metabolites and changes in body mass index in NTR. Table S21. Associations between metabolites and baseline body mass index (mean age ~12 years old) in FinnTwin12. Table S22. Associations between PRSs and proteins associated with BMI at blood sampling in FinnTwin12. Table S23. Associations between BMI protein-encoding gene expression and PRS of BMI in NTR, gene level. Table S24: Associations between BMI protein-encoding gene expression and PRS of BMI in NTR, probe level. Table S25. Associations between PRSs and proteins associated with changes in BMI in FinnTwin12. Table S26. As [...]

Genes (14): APCS, BCHE, C4BPA, C7, CFB, CFH, CFI, CFP, CRP, ITIH2, LCAT, PRG4, SHBG, SPP2
Column: 12916_2023_3198_MOESM3_ESM.xlsx-Table_S14-se_standard_error; 12916_2023_3198_MOESM3_ESM.xlsx-Table_S15-Unnamed_1; 12916_2023_3198_MOESM3_ESM.xlsx-Table_S16-se_standard_error; 12916_2023_3198_MOESM3_ESM.xlsx-Table_S17-Unnamed_1; 12916_2023_3198_MOESM3_ESM.xlsx-Table_S26-se_standard_error; and 1 more

Paper: PMC10740308
